Paper: PMC11342115
Source: Rummagene, which extracts columns of genes from supplementary tables. Genes are given as human symbols even where the study used another organism, and not in the table's order.

Column: mmc2.docx-0-Gene
Genes (15): CCL7, GAPDH, CXCL12, CSF2, CCL11, CXCL11, CCL20, CSF3, CSF1, CCL5, CCL2, IFNG, ACTB, CCL4, CD274

Column: mmc2.docx-0-Gene_1
Genes (16): IL12B, IL18, CXCL9, CXCL1, CXCL2, IL11, IL13, CXCL5, IL1A, CXCL10, IL12A, IL2, IL1B, CXCL8, IL10, IL17A

Column: mmc2.docx-0-Gene_2
Genes (16): B2M, GLI1, PTHLH, MIF, TNF, IL23A, IL6, HLA-C, HLA-A, SMO, TGFB1, PTCH1, HLA-B, GLI2, IL4, TGFBR2

Column: mmc2.docx-1-Gene
Genes (9): CD14, NOS2, CD80, CD274, HLA-DRA, MRC1, CD68, CD163, CD86

Column: mmc2.docx-2-Target
Genes (6): CD163, CD40, CD14, CD274, PTPRC, MRC1

Column: mmc2.docx-3-Gene
Genes (50): ANXA1, SH2B3, SPON2, CD93, FLNA, IL33R, TGFB1, MEF2C, INHBA, PTGDS, IKZF1, PDE1B, MAF, IL33, DLL1, TAL1, MITF, QKI, EPAS1, GRP, TNFSF11, LRRK1, PIK3CD, RUNX1, TGFBR2, ZFP36, RASGRP4, SH3PXD2A, MFAP2, ADGRF5, KIT, PTGDR, GAB3, CTSG, KLF2, SCN11A, TLR4, FOS, TSPAN2, GP5, FCER1A, CAMK4, FLI1, CCL19, CCN4, IFI16, ACTN1, DNASE1L3, JUNB, SNCA

Column: mmc2.docx-4-Neither_Group_Amplified
Genes (13): IFNG, IL17A, IL13, CCL7, CCL11, IL2, CCL4, SMO, CXCL5, CXCL9, CXCL10, CXCL12, IL4

Column: mmc2.docx-4-Amplified_in_TGF-β_group_only
Genes (5): IL10, CXCL11, CCL5, IL1A, IL12B
